Paper: PMC11944182
Source: Rummagene, which extracts columns of genes from supplementary tables. Genes are given as human symbols even where the study used another organism, and not in the table's order.

Column: metabolites-15-00209.nxml-Table_4-Gene_Symbol
Genes (9): COL1A1 COL6A1 COL6A2 DLD ITGA11 MT-ND5 NAMPT NDUFA12 PDHA1
